Source: Rummagene, which extracts columns of genes from supplementary tables. Genes are given as human symbols even where the study used another organism, and not in the table's order.

Genes (6): CD226, CD28, ICOS, TNFRSF14, TNFRSF25, TNFRSF9
Column: DataSheet_1.docx-0-Co-stimulatory
Caption: CD8+ T cells. The involved gene sets were listed in the supplementary material ( **Supplementary Table S1**)  Click here for additional data file

Genes (5): CTLA4, HAVCR2, LAG3, PDCD1, TIGIT
Column: DataSheet_1.docx-0-Exhausted
Caption: CD8+ T cells. The involved gene sets were listed in the supplementary material ( **Supplementary Table S1**)  Click here for additional data file

Genes (19): CCL5, CCR7, CD40, CD80, CD86, CXCL10, CXCL11, CXCL9, FCGR1A, IDO1, IL1A, IL1B, IL23A, IL6, IRF1, IRF5, KYNU, MARCO, TNF
Column: DataSheet_1.docx-0-M1_Polarization
Caption: CD8+ T cells. The involved gene sets were listed in the supplementary material ( **Supplementary Table S1**)  Click here for additional data file

Genes (43): ARG2, CCL13, CCL17, CCL18, CCL20, CCL22, CCL24, CCL4, CD163, CD200R1, CD274, CD276, CLEC7A, CSF1R, CTSA, CTSB, CTSD, FCER2, FCGR2A, FCGR2B, FN1, IL10, IL1R2, IL1RN, IL4R, IRF4, LYVE1, MARCO, MMP14, MMP19, MMP9, MRC1, MSR1, PDCD1LG2, TGFB1, TGFB2, TGFB3, TNFSF12, TNFSF8, VEGFA, VEGFB, VEGFC, WNT7B
Column: DataSheet_1.docx-0-M2_Polarization
Caption: CD8+ T cells. The involved gene sets were listed in the supplementary material ( **Supplementary Table S1**)  Click here for additional data file

Genes (7): IL10, IL18BP, IL1R2, IL1RN, TGFB1, TNFRSF1A, TNFRSF1B
Column: DataSheet_1.docx-0-Anti-inflammatory
Caption: CD8+ T cells. The involved gene sets were listed in the supplementary material ( **Supplementary Table S1**)  Click here for additional data file

Paper: PMC9510370
